Gene lists read by software from the paper's tables and supplementary files (Rummagene). Names were converted to human gene symbols, whatever the organism studied; row order is not kept.

Genes (11): ACTB CCL22 HK1 IL10 IL13 IL4 IL6 LDHA NAT10 PFKP PGK1
Column: 13046_2024_3200_MOESM6_ESM.xlsx-Sheet1-Gene

Paper: PMC11451012
